Paper: PMC10802396
Gene lists read by software from the paper's tables and supplementary files (Rummagene). Names were converted to human gene symbols, whatever the organism studied; row order is not kept.

Column: media-2.xlsx-Sheet1-Unnamed_1
Genes (69): ALCAM, CDH1, CDH10, CDH11, CDH12, CDH13, CDH15, CDH16, CDH17, CDH18, CDH19, CDH2, CDH20, CDH22, CDH23, CDH24, CDH26, CDH3, CDH4, CDH5, CDH6, CDH7, CDH8, CDH9, EFNA1, EFNA2, EFNA3, EFNA4, EFNA5, EFNB1, EFNB2, EFNB3, EPHA1, EPHA10, EPHA2, EPHA3, EPHA4, EPHA5, EPHA6, EPHA7, EPHA8, EPHB1, EPHB2, EPHB3, EPHB4, EPHB6, GJA1, HEPACAM2, JAM2, JAM3, L1CAM, MCAM, NCAM1, NCAM2, NECTIN1, NECTIN2, NECTIN3, NECTIN4, ROBO1, ROBO2, ROBO3, ROBO4, SLIT1, SLIT2, SLIT3, TJP1, TJP2, TJP3, VCAM1
